Paper: PMC8590218
Gene lists read by software from the paper's tables and supplementary files (Rummagene). Names were converted to human gene symbols, whatever the organism studied; row order is not kept.

Column: 12967_2021_Article_3135.nxml--Gene_symbol
Caption: among TLR genes, and FADD and IRAK1 among the effector genes. Only TLR3 and PTGS**2**  List of differentially expressed genes of TLR signalling pathways between patients and healthy controlsC-LCFold changeP valueToll like receptorTLR3TLR9SIGIRREffectorsIRAK1IRAK2Interacting proteins and adaptorsHSPA1AMAPK8IP3TOLLIPTIRAPRegulation of adaptive immunityIL10IL12AIL1BIL2Downstream pathway of toll like receptorsNFKB signallingMAP4K4NFKB2NFKBIANFRKBTNFRSF1ACXCL8LTAJNK/p38 signallingJAK/STATsignallingIFNGInterferon regulatory factor signallingIFNB1IRF1TBK1Cytokine signallingNF/IL6 pathway
Genes (24): IL1B TLR3 MAPK8IP3 MAP4K4 TNFRSF1A IRAK1 IL12A IL2 IFNB1 HSPA1A LTA TBK1 IRF1 TOLLIP IRAK2 SIGIRR TIRAP NFKB2 IL10 CXCL8 NFKBIA TLR9 NFRKB IFNG
